Paper: PMC12831141
Gene lists read by software from the paper's tables and supplementary files (Rummagene). Names were converted to human gene symbols, whatever the organism studied; row order is not kept.

Column: iovs-67-1-42.nxml-Table-Gene
Genes (11): CXCL8 IL1A IL1B IL6 MMP9 MUC1 MUC16 MUC4 MUC5AC RPL13A TFF3
